Paper: PMC6804573
Gene lists read by software from the paper's tables and supplementary files (Rummagene). Names were converted to human gene symbols, whatever the organism studied; row order is not kept.

Column: fonc-09-01011.nxml--Up-regulated
Caption: down-regulated expression are AGER, CLDN18, SFTPC, GPM6A, ADH1B, FABP4, TMEM100, CLIC5, CA4, and FAM107A (**Table 1**)  List of top 20 differentially expressed genes is NSCLCGeneAGERCLDN18SFTPCGPM6AADH1BFABP4TMEM100CLIC5CA4FAM107AWIF1FCN3GKN2STXBP6CD36Mt1mAQP4SFTPA1cpb2TNNC1
Genes (20): ANLN, CDCA7, CEACAM5, COL10A1, COL11A1, COL1A1, CST1, CTHRC1, CXCL14, GJB2, GREM1, HS6ST2, MMP1, MMP12, PSAT1, RRM2, SPINK1, SPP1, TMPRSS4, TOP2A

Column: fonc-09-01011.nxml--Unnamed_3
Genes (18): ADH1B, AGER, AQP4, CA4, CD36, CLDN18, CLIC5, FABP4, FAM107A, FCN3, GKN2, GPM6A, SFTPA1, SFTPC, STXBP6, TMEM100, TNNC1, WIF1
